Paper: PMC11642206
Source: Rummagene, which extracts columns of genes from supplementary tables. Genes are given as human symbols even where the study used another organism, and not in the table's order.

Column: ijms-25-13151.nxml-Table_1-Ribosomal_Proteins
Genes (11): RPS27L, RPL39, RPS2, RPS7, MRPL24, RPS3, RPS15A, RPS6, RPL5, RPL11, RPS14
